Gene lists read by software from the paper's tables and supplementary files (Rummagene). Names were converted to human gene symbols, whatever the organism studied; row order is not kept.

Genes (11): MBNL2 PTBP1 RBFOX2 SNAP23 CELF1 PTBP2 ELAVL1 MYH3 CELF2 QKI MBNL1
Column: KRNB_A_2491160_SM9300.docx-2-Antibody

Paper: PMC12064062
